Paper: PMC9248868
Source: Rummagene, which extracts columns of genes from supplementary tables. Genes are given as human symbols even where the study used another organism, and not in the table's order.

Column: v1.xml-TABLE_2-ADAM_ADAMTS
Genes (12): ADAM10 ADAM12 ADAM15 ADAM17 ADAMTS1 ADAMTS15 ADAMTS16 ADAMTS4 ADAMTS5 ADAMTS7 ADAMTS8 ADAMTS9
